Paper: PMC13517553
Gene lists read by software from the paper's tables and supplementary files (Rummagene). Names were converted to human gene symbols, whatever the organism studied; row order is not kept.

Column: v1.xml-Table_1-Predicted_Kinase
Genes (7): CSNK1D, PRKAA1, MAP2K7, ULK1, PAK2, IKBKB, RAF1
